Paper: PMC2634794
Gene lists read by software from the paper's tables and supplementary files (Rummagene). Names were converted to human gene symbols, whatever the organism studied; row order is not kept.

Column: pmed.1000024.st004.xls-Blad1-Gene_symbol
Caption: and 12, respectively, were confirmed in the independent dataset from Dressman et al. [9]. **Table S4**  Univariate p-Values and Hazard Ratios for Genes that Form Part of the 17 Pathways Associated with Overall Survival in Our Dataset(266 KB XLS)  Click here for additional data file
Genes (1612): ABI2, ABL1, ABLIM1, ABLIM2, ABLIM3, ACACA, ACACB, ACTB, ACTN1, ACTN2, ACTN3, ACTN4, ACVR1, ACVR1B, ACVR1C, ACVR2A, ACVR2B, ADA, ADCY1, ADCY2, ADCY3, ADCY4, ADCY5, ADCY6, ADCY7, ADCY8, ADCY9, ADK, ADORA2A, ADORA2B, ADRA1A, ADRA1B, ADRA1D, ADRB1, ADRB2, ADRB3, ADSL, ADSS2, AFDN, AGTR1, AK1, AK5, AK7, AKT1, AKT2, AKT3, ALCAM, ALLC, AMH, AMHR2, AMOTL1, AMPD1, AMPD2, AMPD3, ANAPC1, ANAPC10, ANAPC11, ANAPC2, ANAPC4, ANAPC5, APC, APC2, APRT, ARHGAP35, ARHGAP5, ARHGEF1, ARHGEF12, ARHGEF4, ARHGEF6, ARHGEF7, ARPC1A, ARPC1B, ARPC2, ARPC3, ARPC4, ARPC5, ARPC5L, ARRB1, ARRB2, ASH1L, ATF2, ATF4, ATIC, ATP12A, ATP2A1, ATP2A2, ATP2A3, ATP2B1, ATP2B2, ATP2B3, ATP2B4, ATP4A, ATP5F1A, ATP5F1B, ATP5F1C, ATP5F1D, ATP5F1E, ATP5MC1, ATP5MC2, ATP5MC3, ATP5ME, ATP5MF, ATP5MG, ATP5PB, ATP5PD, ATP5PF, ATP5PO, ATP6AP1, ATP6V0A1, ATP6V0A4, ATP6V0B, ATP6V0C, ATP6V0D1, ATP6V0D2, ATP6V0E1, ATP6V1A, ATP6V1B1, ATP6V1B2, ATP6V1C1, ATP6V1C2, ATP6V1D, ATP6V1E1, ATP6V1E2, ATP6V1F, ATP6V1G1, ATP6V1G3, ATP6V1H, AVPR1A, AXIN1, AXIN2, BAD, BAIAP2, BCAR1, BCL2, BCL2L1, BDKRB1, BDKRB2, BDNF, BID, BIRC2, BIRC3, BMP2, BMP7, BMPR1A, BMPR1B, BMPR2, BRAF, BRK1, BST1, BTRC, BUB1, BUB1B, BUB3, CACNA1A, CACNA1B, CACNA1C, CACNA1D, CACNA1E, CACNA1F, CACNA1G, CACNA1H, CACNA1I, CACNA1S, CACNA2D1, CACNA2D2, CACNA2D3, CACNA2D4, CACNB1, CACNB2, CACNB3, CACNG1, CACNG2, CACNG3, CACNG4, CACNG5, CACNG6, CACNG7, CACNG8, CACYBP, CALM2, CALM3, CALML3, CALML6, CAMK2A, CAMK2B, CAMK2D, CAMK2G, CAMK4, CANT1, CAPN2, CASK, CASP1, CASP10, CASP14, CASP2, CASP3, CASP4, CASP5, CASP6, CASP7, CASP8, CASP9, CAV1, CAV2, CAV3, CBL, CBLB, CBLC, CCKAR, CCKBR, CCL1, CCL11, CCL13, CCL15, CCL16, CCL17, CCL18, CCL19, CCL2, CCL20, CCL21, CCL22, CCL23, CCL24, CCL25, CCL26, CCL27, CCL28, CCL3, CCL5, CCL7, CCL8, CCNA1, CCNA2, CCNB1, CCNB2, CCNB3, CCND1, CCND2, CCND3, CCNE1, CCNE2, CCNH, CCR1, CCR2, CCR3, CCR5, CCR6, CCR7, CCR8, CCR9, CD14, CD2, CD22, CD226, CD244, CD247, CD27, CD274, CD276, CD28, CD34, CD38, CD4, CD40, CD40LG, CD48, CD58, CD6, CD70, CD80, CD86, CD8A, CD99, CDC14A, CDC14B, CDC16, CDC20, CDC23, CDC25A, CDC25B, CDC25C, CDC27, CDC42, CDC45, CDC6, CDC7, CDH1, CDH15, CDH2, CDH3, CDH4, CDH5, CDK2, CDK4, CDK5, CDK6, CDK7, CDKN1A, CDKN1B, CDKN1C, CDKN2A, CDKN2B, CDKN2C, CDKN2D, CER1, CFL1, CFL2, CGN, CHAD, CHEK1, CHRM1, CHRM2, CHRM3, CHRM4, CHRM5, CHRNA7, CISH, CLCF1, CLDN1, CLDN10, CLDN11, CLDN14, CLDN16, CLDN17, CLDN18, CLDN19, CLDN2, CLDN20, CLDN23, CLDN3, CLDN4, CLDN6, CLDN7, CLDN8, CLDN9, CNTF, CNTFR, CNTN1, CNTN2, CNTNAP1, CNTNAP2, COL11A1, COL17A1, COL1A1, COL1A2, COL2A1, COL3A1, COL4A1, COL4A2, COL4A4, COL4A6, COL5A1, COL5A2, COL5A3, COL6A1, COL6A2, COL6A3, COMP, COX10, COX11, COX15, COX4I1, COX4I2, COX5A, COX5B, COX6A2, COX6B1, COX6B2, COX6C, COX7A1, COX7A2, COX7A2L, COX7B, COX7B2, COX7C, COX8A, CRB3, CREBBP, CRK, CRKL, CSF1R, CSF2, CSF2RB, CSF3, CSF3R, CSK, CSNK1A1, CSNK1A1L, CSNK1E, CSNK2A1, CSNK2A2, CTBP1, CTBP2, CTF1, CTLA4, CTNNA1, CTNNB1, CTNNBIP1, CTTN, CUL1, CX3CL1, CX3CR1, CXCL1, CXCL10, CXCL11, CXCL12, CXCL13, CXCL14, CXCL16, CXCL2, CXCL3, CXCL6, CXCL8, CXCL9, CXCR2, CXCR3, CXCR4, CXCR6, CXXC4, CYBA, CYBB, CYC1, CYFIP1, CYFIP2, CYSLTR1, CYSLTR2, DAAM1, DAAM2, DBF4, DCC, DCK, DDIT3, DES, DGUOK, DIAPH1, DIAPH2, DIAPH3, DKK1, DKK2, DKK4, DOCK1, DPYSL2, DPYSL5, DRD1, DSC1, DSC2, DSG1, DSG2, DSG3, DSG4, DUSP1, DUSP10, DUSP14, DUSP16, DUSP2, DUSP3, DUSP4, DUSP5, DUSP6, DUSP9, DVL1, DVL2, DVL3, E2F4, E2F5, ECSIT, EDA, EDA2R, EDAR, EDNRA, EDNRB, EFNA1, EFNA2, EFNA3, EFNA4, EFNB1, EFNB2, EFNB3, EGF, EGFR, EIF4E, EIF4E2, EIF4EBP1, ELK1, ELK4, ENPP1, ENPP2, ENPP3, ENTPD1, ENTPD2, ENTPD3, ENTPD4, ENTPD5, ENTPD6, EP300, EPB41, EPB41L1, EPB41L2, EPB41L3, EPHA1, EPHA2, EPHA3, EPHA4, EPHA5, EPHA7, EPHA8, EPHB2, EPHB4, EPHB6, EPO, EPOR, ERBB2, ERBB3, ERBB4, ESAM, ESPL1, EXOC3, EXOC4, EZR, F11R, F2, F2R, FARP2, FAS, FASLG, FASN, FBP1, FBP2, FBXW11, FCER1G, FGD1, FGD3, FGF1, FGF10, FGF11, FGF12, FGF13, FGF14, FGF17, FGF18, FGF19, FGF2, FGF20, FGF21, FGF22, FGF23, FGF3, FGF4, FGF5, FGF6, FGF7, FGF8, FGF9, FGFR1, FGFR2, FGFR3, FGFR4, FLNA, FLNB, FLNC, FLOT2, FLT3, FLT3LG, FLT4, FN1, FOS, FOSL1, FRAT1, FRAT2, FYN, FZD1, FZD10, FZD2, FZD3, FZD4, FZD5, FZD6, FZD7, FZD8, FZR1, G6PC1, GADD45A, GADD45B, GADD45G, GART, GCK, GDA, GDF5, GH1, GH2, GHR, GIT1, GJA1, GJA10, GJA3, GJA5, GJA8, GJB1, GJB2, GJB3, GJB4, GJB5, GJB6, GJC1, GJC2, GJE1, GLG1, GMPR, GMPS, GNA11, GNA12, GNA13, GNA14, GNA15, GNAI1, GNAI2, GNAI3, GNAL, GNAQ, GNAS, GNG12, GRB2, GRIN1, GRIN2C, GRIN2D, GRM1, GRM5, GRPR, GSK3B, GSN, GUCY1A1, GUCY1A2, GUCY1B1, GUCY2C, GUCY2D, GUCY2F, GUK1, GYS1, GYS2, GZMB, HCLS1, HCST, HDAC1, HDAC2, HGF, HLA-A, HLA-B, HLA-DQA1, HLA-DQB1, HLA-DRB1, HLA-DRB5, HLA-F, HRAS, HRH1, HRH2, HSPA1B, HSPA5, HSPA8, HSPA9, HSPB1, HSPB2, HTR2A, HTR2B, HTR2C, HTR4, HTR5A, HTR6, HTR7, IBSP, ICAM1, ICAM2, ICAM3, ICOS, ICOSLG, IFNA1, IFNA14, IFNA2, IFNA21, IFNA4, IFNA5, IFNA6, IFNA8, IFNAR1, IFNAR2, IFNB1, IFNG, IFNGR1, IFNGR2, IFNK, IFNW1, IGF1, IGF1R, IKBKB, IKBKE, IKBKG, IL10, IL10RA, IL10RB, IL11, IL11RA, IL12A, IL12B, IL12RB1, IL12RB2, IL13, IL13RA1, IL13RA2, IL15, IL15RA, IL17A, IL17B, IL17RA, IL17RB, IL18, IL18R1, IL18RAP, IL19, IL1A, IL1B, IL1R1, IL1R2, IL1RAP, IL2, IL20, IL20RA, IL21, IL21R, IL22, IL22RA1, IL22RA2, IL23A, IL23R, IL24, IL25, IL26, IL2RA, IL2RB, IL2RG, IL3, IL4, IL4R, IL5, IL5RA, IL6, IL6R, IL6ST, IL7, IL7R, IL9, IL9R, ILK, IMPDH1, IMPDH2, INA, INHBA, INHBB, INHBC, INHBE, INS, INSR, IQGAP1, IQGAP2, IRS1, IRS2, IRS4, ITGA10, ITGA11, ITGA2, ITGA2B, ITGA3, ITGA4, ITGA5, ITGA6, ITGA7, ITGA8, ITGA9, ITGAD, ITGAE, ITGAL, ITGAM, ITGAV, ITGAX, ITGB1, ITGB2, ITGB3, ITGB4, ITGB5, ITGB6, ITGB7, ITGB8, ITK, ITPA, ITPKA, ITPKB, ITPR1, ITPR2, ITPR3, JAK1, JAK2, JAM2, JAM3, JUN, JUND, KDR, KIR2DL4, KIT, KITLG, KLRC1, KLRC3, KLRD1, KLRK1, KRAS, KRT1, KRT10, KRT12, KRT13, KRT14, KRT15, KRT16, KRT17, KRT18, KRT19, KRT2, KRT3, KRT31, KRT32, KRT33A, KRT33B, KRT34, KRT35, KRT4, KRT6A, KRT7, KRT71, KRT77, KRT81, KRT82, KRT83, KRT84, KRT85, KRT86, KRT9, L1CAM, LAMA1, LAMA2, LAMA3, LAMA4, LAMA5, LAMB1, LAMB2, LAMB3, LAMB4, LAMC1, LAMC2, LAMC3, LAT, LCP2, LEF1, LEP, LEPR, LHCGR, LIF, LIFR, LIMK1, LIPE, LLGL1, LLGL2, LMNA, LMNB1, LMNB2, LONP2, LRP5, LRP6, LRRC4C, LTBR, MAD1L1, MAD2L1, MAD2L2, MADCAM1, MAG, MAGI1, MAGI2, MAGI3, MAP2K1, MAP2K2, MAP2K3, MAP2K4, MAP2K5, MAP2K6, MAP3K10, MAP3K12, MAP3K13, MAP3K14, MAP3K2, MAP3K3, MAP3K4, MAP3K5, MAP3K6, MAP3K7, MAP3K8, MAP4K1, MAP4K2, MAP4K3, MAP4K4, MAPK1, MAPK10, MAPK11, MAPK12, MAPK13, MAPK14, MAPK3, MAPK7, MAPK8, MAPK8IP1, MAPK8IP2, MAPK8IP3, MAPK9, MAPKAPK2, MAPKAPK3, MAPKAPK5, MAPT, MATK, MAX, MCM2, MCM3, MCM4, MCM5, MCM6, MCM7, MDM2, MECOM, MEF2C, MET, MINK1, MKNK1, MKNK2, MMP2, MMP7, MMP9, MOS, MPDZ, MPL, MPZ, MPZL1, MRAS, MRPS14, MSN, MTOR, MYC, MYH10, MYH14, MYH9, MYL1, MYL3, MYL6, MYLK, MYLK2, NCAM1, NCAM2, NCF2, NCF4, NCK1, NCK2, NCKAP1, NCKAP1L, NCR1, NCR2, NDUFA1, NDUFA10, NDUFA12, NDUFA13, NDUFA2, NDUFA3, NDUFA5, NDUFA7, NDUFA8, NDUFA9, NDUFAB1, NDUFB1, NDUFB10, NDUFB11, NDUFB2, NDUFB3, NDUFB4, NDUFB5, NDUFB6, NDUFB7, NDUFB8, NDUFB9, NDUFC1, NDUFC2, NDUFS1, NDUFS2, NDUFS4, NDUFS5, NDUFS6, NDUFS7, NDUFS8, NDUFV1, NDUFV3, NECTIN1, NECTIN2, NECTIN3, NEGR1, NEO1, NES, NF1, NFAT5, NFATC1, NFATC2, NFATC3, NFATC4, NFKB1, NFKB2, NGEF, NGF, NGFR, NKD1, NKD2, NLGN1, NLGN2, NLK, NME3, NME4, NME5, NME6, NME7, NOS1, NOS2, NOS3, NOX1, NOX3, NPR1, NPR2, NR4A1, NRAS, NRCAM, NRP1, NRXN2, NRXN3, NT5C, NT5C1A, NT5C2, NT5C3A, NT5E, NT5M, NTF3, NTF4, NTN1, NTN3, NTN4, NTNG1, NTRK1, NTRK2, NTSR1, NUDT2, NUDT5, NUDT9, OCLN, ORC1, ORC2, ORC3, ORC4, ORC5, ORC6, OSM, OSMR, OXTR, P2RX1, P2RX2, P2RX3, P2RX4, P2RX5, P2RX6, P2RX7, PAICS, PAK1, PAK2, PAK3, PAK4, PAK5, PAK6, PALS1, PAPSS1, PAPSS2, PARD3, PARD6A, PARD6B, PARD6G, PARVA, PARVB, PARVG, PATJ, PCK1, PCK2, PCNA, PDCD1, PDCD1LG2, PDE10A, PDE1A, PDE1B, PDE1C, PDE2A, PDE3A, PDE3B, PDE4A, PDE4C, PDE4D, PDE5A, PDE6D, PDE6H, PDE7A, PDE7B, PDE8A, PDE8B, PDE9A, PDGFB, PDGFC, PDGFD, PDGFRA, PDGFRB, PDPK1, PECAM1, PF4, PFAS, PFKL, PFKM, PFKP, PFN1, PFN2, PFN3, PFN4, PGF, PHKA1, PHKA2, PHKB, PHKG1, PHKG2, PIAS1, PIAS2, PIAS3, PIAS4, PIK3CA, PIK3CB, PIK3CD, PIK3CG, PIK3R1, PIK3R2, PIK3R3, PIK3R5, PIKFYVE, PIP4K2A, PIP4K2B, PIP4K2C, PIP5K1A, PIP5K1B, PIP5K1C, PKLR, PKM, PKMYT1, PLA2G10, PLA2G12B, PLA2G1B, PLA2G2A, PLA2G2D, PLA2G2E, PLA2G2F, PLA2G3, PLA2G4A, PLA2G5, PLCB2, PLCB3, PLCB4, PLCD1, PLCD3, PLCD4, PLCE1, PLCG1, PLCG2, PLCZ1, PLK1, PLN, PLXNA1, PLXNA2, PLXNA3, PLXNB1, PLXNB2, PLXNB3, PLXNC1, PNPT1, POLA1, POLA2, POLD1, POLD2, POLD3, POLD4, POLE, POLE2, POLE3, POLE4, POLR1A, POLR1B, POLR1D, POLR2A, POLR2B, POLR2C, POLR2D, POLR2E, POLR2F, POLR2G, POLR2H, POLR2I, POLR2J, POLR2K, POLR2L, POLR3A, POLR3B, POLR3C, POLR3F, POLR3G, POLR3GL, POLR3K, PORCN, PPA1, PPA2, PPARD, PPARGC1A, PPAT, PPBP, PPID, PPM1A, PPM1B, PPM1J, PPP1CA, PPP1CC, PPP1R12A, PPP1R12B, PPP1R3A, PPP1R3B, PPP1R3C, PPP1R3D, PPP2CA, PPP2CB, PPP2R1A, PPP2R1B, PPP2R2B, PPP2R2C, PPP2R3B, PPP3CA, PPP3CB, PPP3CC, PPP3R1, PPP5C, PRF1, PRICKLE1, PRICKLE2, PRIM1, PRKAA1, PRKAA2, PRKAB1, PRKAB2, PRKACA, PRKACB, PRKACG, PRKAG1, PRKAG3, PRKAR1A, PRKAR1B, PRKAR2A, PRKAR2B, PRKCA, PRKCB, PRKCD, PRKCE, PRKCG, PRKCH, PRKCI, PRKCQ, PRKCZ, PRKDC, PRL, PRLR, PRPH, PRPS1, PRPS1L1, PRPS2, PRUNE1, PSEN1, PTEN, PTGER1, PTGER3, PTGFR, PTK2, PTK2B, PTPA, PTPN1, PTPN11, PTPN5, PTPN6, PTPN7, PTPRC, PTPRF, PTPRR, PTTG2, PVR, PXN, PYGB, PYGL, PYGM, RAB13, RAB3B, RAC1, RAC2, RAC3, RAF1, RAP1A, RAPGEF1, RAPGEF2, RAPGEF3, RAPGEF4, RASA1, RASA2, RASGRF1, RASGRF2, RASGRP1, RASGRP2, RASGRP3, RASGRP4, RASSF5, RB1, RBL1, RBL2, RBX1, RDX, RELN, RFC5, RGS3, RHEB, RHOD, RHOH, RHOQ, ROBO1, ROBO3, ROCK1, ROCK2, RPS6, RPS6KA1, RPS6KA2, RPS6KA3, RPS6KA4, RPS6KA5, RPS6KA6, RPS6KB1, RPS6KB2, RRAS, RRAS2, RRM1, RRM2, RRM2B, RUVBL1, RYR1, RYR2, RYR3, SDC1, SDC2, SDC3, SDC4, SDHB, SDHC, SELE, SELL, SELP, SELPLG, SEMA3A, SEMA3B, SEMA3C, SEMA3D, SEMA3E, SEMA3F, SEMA3G, SEMA4A, SEMA4C, SEMA4D, SEMA4F, SEMA4G, SEMA5A, SEMA5B, SEMA6A, SEMA6B, SEMA6C, SEMA6D, SEMA7A, SENP2, SFN, SFRP1, SFRP2, SFRP4, SFRP5, SH2D1B, SH3BP2, SHC1, SHC2, SHC3, SIAH1, SIGLEC1, SIPA1, SKP1, SKP2, SLC25A4, SLC25A5, SLC25A6, SLC2A4, SLC8A2, SLC8A3, SLC9A1, SLIT2, SMAD2, SMAD3, SMAD4, SMC1A, SMC1B, SOCS1, SOCS2, SOCS3, SOCS4, SOCS5, SOCS6, SORBS1, SOS1, SOS2, SOX17, SPHK1, SPHK2, SPN, SPP1, SPRED2, SPRY1, SPRY2, SPRY3, SPRY4, SPTAN1, SRC, SREBF1, SRF, SRGAP1, SRGAP2, SRGAP3, SSH1, SSH2, SSH3, STAM, STAM2, STAT1, STAT2, STAT3, STAT4, STAT5A, STAT5B, STAT6, STK3, STK4, STMN1, SYK, SYMPK, TAB1, TAB2, TACR1, TACR2, TACR3, TAOK2, TBL1X, TBL1XR1, TBL1Y, TBXA2R, TCF7, TCF7L1, TCF7L2, TCIRG1, TGFB1, TGFB2, TGFB3, TGFBR1, TGFBR2, THBS1, THBS3, THBS4, THY1, TIAM1, TIAM2, TJAP1, TJP1, TJP2, TJP3, TLN1, TLN2, TMSB4X, TMSB4Y, TNC, TNFRSF10A, TNFRSF10B, TNFRSF10C, TNFRSF10D, TNFRSF11A, TNFRSF11B, TNFRSF12A, TNFRSF13B, TNFRSF13C, TNFRSF14, TNFRSF17, TNFRSF18, TNFRSF19, TNFRSF1A, TNFRSF1B, TNFRSF21, TNFRSF4, TNFRSF6B, TNFRSF8, TNFRSF9, TNFSF10, TNFSF11, TNFSF13, TNFSF13B, TNFSF14, TNFSF15, TNFSF18, TNFSF4, TNFSF8, TNFSF9, TNN, TNNC1, TNNC2, TNR, TP53, TPO, TRAF2, TRAF6, TRHR, TRIP10, TRPC1, TSC1, TSC2, TTN, TXK, TYK2, TYROBP, ULBP1, ULBP3, UNC5A, UNC5B, UNC5D, UQCR11, UQCRB, UQCRC1, UQCRC2, UQCRFS1, UQCRH, UQCRQ, VANGL1, VANGL2, VAPA, VAV1, VAV2, VAV3, VCAM1, VCL, VDAC1, VDAC2, VDAC3, VEGFA, VEGFB, VEGFC, VEGFD, VIM, VTN, VWF, WAS, WASF1, WASL, WEE1, WIF1, WNT1, WNT10A, WNT10B, WNT11, WNT16, WNT2, WNT2B, WNT3, WNT3A, WNT4, WNT5A, WNT5B, WNT6, WNT7A, WNT8A, WNT8B, WNT9A, WNT9B, XCR1, XDH, XIAP, YBX3, YES1, YWHAB, YWHAE, YWHAG, YWHAH, YWHAQ, YWHAZ, ZAP70, ZYX

Column: pmed.1000024.st003.xls-Blad1-Unnamed_1
Caption: 83 or below (n = 74) median risk of death due to ovarian cancer. **Table S3**  Weights and Final Prediction Rule to Calculate the Predictive Index for a Sample Based on the Expression Signals of the Identified 86 Genes(41 KB XLS)  Click here for additional data file
Genes (85): AAK1, ACSM1, AIPL1, ATP5F1D, BAX, BRSK1, C1QTNF3, C1orf159, C1orf198, CACNA1B, CACNG6, CARMIL3, CASS4, CCL28, CDH19, CDYL2, CES2, CFAP58, CNTFR, CPE, CRYBB1, DDB2, DELE1, DRC7, FEZ1, FGFBP1, FGFR1OP2, FKBP7, GCM1, GNAZ, HIPK1, ITGB7, JAK2, KDELR2, KLF12, KLHL7, KPLCE, KRT10, KYNU, LIN28A, LPCAT4, LRRC17, LRSAM1, METTL4, MFAP2, MICOS10, MUTYH, MXD1, NANOS1, NCR2, ODF4, OR10A3, OR2AG1, OR4C15, OR51B5, OR51I1, OR6F1, OR9G9, OSGEPL1, OSM, PKHD1, PLPP3, PPCDC, PRELP, PTCH2, PTPRN2, RIN1, RIT1, SCO2, SELENON, SIGLEC8, SMPD2, SPATA13, SPATA18, SYT11, TMEM150A, TMEM45A, TRO, TRPV4, WDR7, WNT16, ZBTB8A, ZNF12, ZNF521, ZNF569
